Gene lists read by software from the paper's tables and supplementary files (Rummagene). Names were converted to human gene symbols, whatever the organism studied; row order is not kept.

Genes (25): HGF CCL7 MIF IL2 VEGFA CCL2 IL18 IL17A IL1RN IL15 CCL5 IL4 IL3 IL10 IL7 IL9 CCL27 IL13 CXCL10 KITLG LIF IL5 TNFSF10 IL6 CXCL9
Column: Table_1.docx-2-Cytokine
Caption: Click here for additional data file

Paper: PMC8477043
